Source: Rummagene, which extracts columns of genes from supplementary tables. Genes are given as human symbols even where the study used another organism, and not in the table's order.

Genes (10): TLR1, TLR10, TLR2, TLR3, TLR4, TLR5, TLR6, TLR7, TLR8, TLR9
Column: 12711_2016_206_MOESM6_ESM.xlsx-Sheet1-Gene_name; 12711_2016_206_MOESM7_ESM.xlsx-Sheet1-gene_name

Paper: PMC4818456
